Source: Rummagene, which extracts columns of genes from supplementary tables. Genes are given as human symbols even where the study used another organism, and not in the table's order.

Genes (56): ABLIM2, ACTR3, ADAM11, ADAM12, ADAM8, ADAMTS1, ADAMTS2, ADAMTS6, ADAMTS7, AOPEP, ARPC1A, ARPC5, BMP7, COPS5, CXCR4, EGF, EPHA3, EPHB3, FZD1, GNA14, GNG2, HHIP, HRAS, LINGO1, LRRC4C, MET, MMP11, MMP13, MMP2, MMP9, MRAS, MYL10, MYL12B, MYL3, MYL9, PAK1, PAK3, PDGFD, PFN2, PIK3R6, PLXNA2, PLXNC1, PRKCH, ROBO1, ROBO3, SEMA3A, SEMA3G, SEMA7A, SLIT3, SOS1, TUBA1B, TUBA1C, TUBA8, TUBB6, WNT11, WNT2B
Column: 12864_2015_1623_MOESM2_ESM.docx-0-Symbol

Genes (15): ALB, APOH, C1QTNF12, CA3, CLEC3A, CRH, CRISP1, CSRP3, FGA, FGB, FGG, GC, KPNA7, MB, PHGDH
Column: 12864_2015_Article_1623.nxml--Gene
Caption: in genes associated with intracellular calcium, possible fiber-type switching, hypoxia, and oxidative stress (Table **3**)  Summary of main categories of genes involved in Wooden Breast myopathy separated by categoryMBMYBPC1MYOZ2TNNI1ATP2A2PLA2G4APVALBPLB1PFKFB3ARNT2ASNSMMP2CA3PLOD2TGFB3TRPA1CRHFKBP51GPX7GPX8HSPB7HSPA4LHSPH1HSF2SELOADAM12CSRP3EGFFGF1FGF10MUSTN1MYH13MYL3MYL12AMYLK2NOVARHGAP10ARHGAP20ARHGAP40RHOBTB3SEMA3A

Genes (39): ADAM12, ARHGAP10, ARHGAP20, ARHGAP40, ARNT2, ASNS, ATP2A2, CA3, CRH, CSRP3, EGF, FGF1, FGF10, GPX7, GPX8, HSF2, HSPA4L, HSPB7, HSPH1, MB, MMP2, MUSTN1, MYBPC1, MYH13, MYL12A, MYL3, MYLK2, MYOZ2, PFKFB3, PLA2G4A, PLB1, PLOD2, PVALB, RHOBTB3, SELENOO, SEMA3A, TGFB3, TNNI1, TRPA1
Column: 12864_2015_Article_1623.nxml--Symbol

Paper: PMC4438523
